Paper: PMC12882150
Gene lists read by software from the paper's tables and supplementary files (Rummagene). Names were converted to human gene symbols, whatever the organism studied; row order is not kept.

Column: 12866_2025_Article_4603.nxml-Table_2-Gene_Name
Genes (7): IRF7 OASL RPL19 MX1 CXCL2 ISG15 HPRT1
